Paper: PMC12334742
Source: Rummagene, which extracts columns of genes from supplementary tables. Genes are given as human symbols even where the study used another organism, and not in the table's order.

Column: 41536_2025_424_MOESM5_ESM.xlsx-DEG_up-regulated-Unnamed_2
Genes (612): PPEF2, OSM, DMRT2, POTEG, H2AC21, NR1H4, C16orf54, C4orf54, TRIM63, SPEM2, IGF2, MEP1B, LHX3, MRAP, GATA6, PSG5, NHERF4, TREML4, SIGLEC5, IL1RN, BPIFC, CETP, SULT1E1, IL31, DDX43, WNT3A, SFTA2, AMPD1, CD19, SPANXN3, FGF19, UCN3, MUSTN1, CCDC182, ZP3, H1-3, SERPINA6, FOXD4L5, RIMBP3B, REC114, VWDE, TRIM42, FMO3, BOLA2-SMG1P6, OR10A4, PRODH2, IFNB1, CTSF, HDC, GALNT5, TMPRSS11B, FHL5, GJA9, GABRP, CRYGD, LOC102723475, TEX48, MEOX1, OR8B8, KLRC1, TRPV5, WNT16, DUOXA2, TNFRSF18, SGO1, MCTP2, KCNG4, GPR75-ASB3, TAS2R38, ABCC9, TBC1D3B, F11, ORM1, SCNN1B, RPRML, OR2T4, SLC10A6, CRISP3, TEX50, LMOD2, TUBA4B, SPATA31E1, FOLR3, HES3, OSR1, RUMY3, DEFB124, CA5A, UPK3B, C1orf167, CLEC4A, SP140L, SLC36A3, RUNX3, ZNF831, APOL3, PLEK, XG, DEFB125, TREML2, NOX4, LILRB2, PNMA6E, C4orf51, POU5F1B, H3C10, ITLN1, FOLH1, LEF1, MYOM3, ZBED2, MYH4, SLC36A2, PIGR, PDE6H, FOXL2, PDGFRB, MYL1, GGTLC2, CD96, LHX2, MRGPRD, C2orf78, DUXA, SOST, FRG2C, CCDC89, TBX20, LILRB1, RGPD4, SKAP1, SMIM10, SAMD9, ANKS4B, AVPR2, FOXQ1, GCSAML, BDKRB1, TAS2R50, CCL5, LILRA1, C1QA, TMEM244, SH2D4A, CFAP299, FLI1, MS4A10, GRHL3, ASB11, PADI3, TMEM236, CRYGA, OR4D1, NOTO, C5AR2, HTR3A, HBZ, AGMO, GFI1B, RPTN, STEAP1B, OR4K13, UNC45B, HIGD1C, COX6A2, MRGPRX3, OR6X1, NMS, PTHLH, CD22, PPY, SPEM3, OR13C2, CALHM6, RSPH10B2, OOEP, KRT78, RAET1L, PTAFR, CTSE, SAXO1, CCDC54, ABRA, RCSD1, DEFB135, RASL12, TRIM40, CCDC68, GOLGA8S, MS4A3, KCNJ18, HYAL4, OPALIN, OR5K2, IL22, OR1D2, PGR, OBP2B, TAS2R9, PECAM1, ADH4, NLRP7, IL10, TPRX1, NKX1-2, AMHR2, SLC2A14, NANOS2, CGB3, BMX, SCN10A, C11orf21, NUP62CL, CD40, NNMT, IL17C, FCER2, ABCG2, TAC3, LYVE1, PARP15, OR52E5, ARHGAP15, HRG, NTF4, HCAR3, DMRT1, CD2, C1QTNF5, UMOD, XAGE5, PSMB11, NAIP, MUC2, POU2AF3, LY6G6D, TK1, RUMY4, CXCR5, C12orf42, WFDC12, TEX11, CHCT1, CCDC194, FCN3, DNAH8, APOBEC3G, IL2RA, TMEM52B, CPHXL, NEUROD4, H4C6, CALR3, CYP2C19, ASMT, HORMAD2, ZNF578, GAB3, OR6C76, APOL1, CXCL9, KRT77, KCNJ1, CLEC4G, RAB19, USP50, SLC34A1, MEI4, PGLYRP2, APOL5, UGT1A1, MPP4, PRDM1, KRT13, MUC16, SEC16B, CABP4, AKR1B10, MC2R, CSF3, TMEM225, UGT3A2, CBLL2, HLA-DRB1, UPK1B, NAT2, AQP12B, GPR142, OR1L3, TNFRSF14, PRKAG3, TLR1, GOLGA8R, SPI1, RNASE7, ITLN2, IL13, ICOSLG, AADACL3, SEC14L4, SLC6A14, H2AP, CD7, MAL, SAMD9L, FNDC7, HTD2, FOXC2, CWH43, CLEC9A, TNP2, CRIPTO, TMCO2, SLC26A4, KPNA7, RXFP2, CD1E, TECTB, HDGFL1, KRT15, GPR119, LRRC38, LRIT2, SULT6B1, RBP3, PPIAL4A, PRB2, C10orf53, ACP7, TNFSF11, ST6GALNAC1, CASQ2, ASGR2, NLRP6, OR1M1, CEACAM6, ZNF723, RPL3L, OR2H1, GHR, CYP2C18, KRT81, ADH1A, ZNF99, NPIPB7, TRIML2, CPO, CRYBA4, SIT1, H2BC14, RHEX, SGCA, BORCS8-MEF2B, MAEL, PITX1, PKHD1L1, OSR2, TMEM95, PNOC, SIGLEC9, CCDC185, PTPN20, GJB2, TEN1, DCSTAMP, OR2J3, GATD3, SLC28A3, RUMY2, AGR3, EVI2A, OR2T12, LAX1, CD53, H2BC9, C1orf210, IGFN1, OTOG, ANKRD62, GRAP, LYN, REDIC1, OR8S1, ANXA10, TTC22, ITGBL1, ARL5C, MTNR1B, HNF4A, HOXB13, SYNGR4, P2RY2, MYOC, OR6K3, RBP7, CLEC5A, ZIC5, CREB3L3, TPSAB1, OR2B6, HSFY2, MMP19, HOXA5, CFHR1, BSX, NR2E1, CYP4B1, ITIH6, GAB4, EXOC1L, P2RY8, IL37, PLGLB1, SPDYE2, PSG11, IL7R, AADACL2, PLSCR4, KIF2B, KL, SLC14A1, CD5, ADGRE2, SEC14L3, CCR3, CBLC, CD79B, TEX12, CFI, H4C2, FOXC1, KRTAP5-2, LCK, ESM1, MAB21L4, ITGA1, ZIM2, ETV3L, NCF1, IL5, TBX4, FATE1, OR10A2, LRRC3C, H2AC16, SYCE1, MAGEE2, OR1K1, TMIGD2, ZPBP, OR2A5, LPAR3, AMY2A, STRA6, OR5V1, STRIT1, DLX5, SULT2A1, FPR1, CST9L, MYL4, KLHL14, POU2F3, IGSF23, CIROZ, MYCT1, OCM, GCOM1, DYNLT4, SEMG1, GCSAM, SPDYE16, BFSP2, SLC25A52, GPR50, GPR32, GJD3, MMP8, TEX19, HHLA2, PRR27, TRIM29, TMEM40, RGS13, METTL21C, MROH2B, CD8B2, APOL6, MAGEA3, MAP3K19, PATE3, TDRD10, CEP55, WNT6, ZP2, SLC16A5, HCAR1, FSHR, NXPE4, HSD17B3, LAIR1, ARHGEF5, SOX14, IHH, SULT1B1, OR9G4, ATP13A5, SLC35D3, TRIM15, CYP4F22, H3C11, SLC13A1, CALCR, RFX6, LDLRAD2, LINC02210-CRHR1, P2RY12, CRYBB3, GAST, ASB9, ADTRP, FBP2, TMEM270, MUCL3, GNGT2, PRICKLE4, CXCL11, IBSP, OTOP2, ZNF705A, NXF3, AKR1D1, KBTBD13, TAS2R1, NXPE1, ZNF90, NIPAL4, TBC1D8B, LOXHD1, OR52B4, INSC, CXCR3, TXK, CCDC83, LRRC70, MYO7B, SBK2, ALG1L2, PCDHA9, S100A16, TARM1, LBHD2, CD80, HOATZ, FPR2, CCR6, PI16, ITGAL, MMP21, SLC31A2, SMIM9, CAGE1, ACP5, TMEM92, ZNF257, LHCGR, XAGE3, FOXI2, ANKRD66, NRK, UBQLN3, GIMAP8, KRT32, OR52I2, CEACAM20, TRIM6, GFRAL, SMIM28, KCNJ10, NAT1, GAGE2A, SPZ1, MITF, ACP3, IL1RAPL2, NPPA, CCR9, ATP6V0D2, CRYBA1, KCNJ15, MGP, DYNLRB2, FAM151A, OR52K1, CCL19, GRIFIN, MFAP5, FMOD, ERN2, IL36RN, TEX46, DSC1, SFTPB, IQGAP3, MRLN, MT1E, CCDC172, MS4A2, TSGA13, DIAPH3, TEX47, CXCL13

Column: 41536_2025_424_MOESM5_ESM.xlsx-DEG_down-regulated-Unnamed_2
Genes (650): SEMA3G, WNT10A, HOXD8, PTX4, ICAM3, TNFRSF1B, LRRC69, SLC17A9, PRSS1, FLG, SLC24A5, DPEP1, SERPINE3, H2AC20, FOSL1, APOBEC4, POMC, MROH7, CD163, HAO1, AANAT, MROH2A, HAAO, TSBP1, CYTIP, OR5AU1, HAND1, OR1L8, SLA2, FAM9C, GGTLC3, FASLG, AIPL1, MYL3, TEX53, SNX20, PGPEP1L, AVP, KLHDC7B, PTGIR, GNGT1, SPMIP11, CEACAM16, GOLGA8J, MS4A6E, GPR152, C5orf46, DMBT1, COX7B2, TRIM31, CNFN, FAS, TBPL2, TAS2R13, AKAIN1, PRAMEF12, MYH11, CES1, CFAP95, GUCY2D, OR8D1, SEPTIN14, GFRA4, OR10Q1, TTC24, SLPI, DUXB, TGM5, PIP, CYP3A7, BPIFB1, ELANE, ARMH2, ADAD1, C19orf33, OR10A3, AIF1, ATP6V1B1, PRDM9, ALPP, C19orf84, SCGB1C2, NPY4R, IGFL3, CLDN7, TRPM5, FABP12, TCF23, DUSP21, PCDHGA12, RAX2, HMHB1, FGA, LRRC10, GYPA, WNT2, TEX13D, SERPINA5, ITGAX, HLA-DRB5, GJC3, ADM, ITGB7, NPY4R2, PLET1, PLA2G2A, GSDMD, OR2B3, KIAA1755, DAZL, TEX101, MUC6, MS4A6A, PTPN7, UGT2B7, COL10A1, CR2, SSMEM1, CCL26, NYX, FCRLA, MRGPRX4, TMEM273, SLC1A7, CD69, SPO11, NPY2R, DRGX, SRY, MIA, OR7C1, GATA4, H4C1, RAPSN, TPSB2, PAX8, FOXD3, SPMAP2, GJD4, CFC1B, HVCN1, ORM2, KRTAP10-11, MLKL, HMGB4, PRB3, PRAMEF2, SHISAL2B, ADIG, C4orf36, F8A3, GABRR3, PSMB8, MAGED4B, TRIM74, ALPG, UNC93A, CYTH4, CAPN13, CDK3, RGPD1, THEMIS, CACNA1F, UBD, SPATS1, TICAM2, TMPRSS4, DEUP1, TNFSF15, TIMD4, TMEM235, FAM187B, PSTPIP1, TNMD, CIDEC, ACTL7A, TNFSF14, CPED1, SPDYE6, H1-1, PCK1, SLC52A1, OR6C70, SBK3, FAM237A, SMIM23, CSF3R, CRISP1, TUBA3C, C9orf153, LRRC25, KLHL33, USP29, HTR3D, VRTN, NOX5, C4B, H2BC12, ANKRD34C, PLAC9, GPR34, FAM177B, TRIM22, GBP3, BEND2, NR5A2, OR6C6, VN1R2, L1TD1, CIB4, IFNA21, RDH8, CLEC20A, OR51M1, KCNK16, GOLGA6L7, NLRP11, CIROP, UBL4B, C5orf52, TTLL10, TAC4, OLIG1, CCDC197, CLEC18C, WFDC8, ACOT6, LHX9, MYL2, LRTM2, HSD11B1, PAX7, GC, ERICH4, PAH, FBXW10B, OR9A4, CD68, ESRP1, H2AB1, CLEC2B, CCR4, FGF23, UPK3A, TDRD9, FCRL6, ACER1, HMGCS2, DMBX1, TBC1D26, IFIH1, HRH4, ATP4A, NEBL, CD300LD, GJA10, SCO2, GSDMA, GLI1, DEFB136, OR6V1, SLC6A2, POU4F2, CYS1, NANOG, RNASE2, SLC52A3, CCN4, MT1B, TJP2, FNDC8, TNFRSF4, LAD1, CAVIN2, KPRP, ASPA, PBK, HEPACAM, SPINK4, DPRX, RBMXL3, ALAS2, ENDOU, CCDC141, MMP13, IGFL1, BPIFA3, MMP23B, GJA4, TWIST2, CCL21, OR2T8, TCF15, TMPRSS2, VNN2, POF1B, GPER1, TRIM38, PRSS50, CXCR1, RHOD, PTH2, ATP5MF-PTCD1, CER1, OR10A5, CYP4F12, BCKDHA, CR1L, RNF113B, ITIH1, SLC6A5, ADIPOQ, TLR4, STPG4, PLA2G2F, ART3, EBI3, CTCFL, MUC19, GALP, CXCL6, SLC28A1, H2AC13, ALOX15, GCGR, CYP24A1, SCARA5, CCDC196, PSMB9, CCT8L2, MYL10, OR6A2, SLAMF6, TDRD15, IFNL3, TTC16, ACTL8, AQP7, CABP2, OR6F1, IQCF3, GRB7, BSPRY, FAM236C, GLOD5, TFDP3, NCCRP1, PIK3R6, PSG3, OR52B2, FUT5, NKX2-4, NEUROD6, CLCA1, TESPA1, RAB44, C13orf42, GPIHBP1, TEKTL1, GPR84, SPATA19, CRISP2, SMPX, PRR15, HOXB3, OAS1, HBA2, CALHM4, GOLGA8O, IL12RB1, ZSCAN10, ACOD1, TKTL1, LACTBL1, OR1B1, RARG, GOLGA6B, DGAT2L6, P2RX2, BUB1B-PAK6, NMI, CHRNA1, S100A5, GPR39, GDPD4, LMAN1L, OR2M2, CYP7A1, FCN1, CDKN2A, CHRM1, SLC22A31, BHLHE40, IFNA16, DRD3, GPR17, FAM240B, SLC22A2, TBC1D28, AP1M2, C10orf62, ARHGAP40, FOXL1, SHISA3, STAB2, TTLL8, RBBP8NL, OR1I1, ROBO4, TBX3, INHBC, TNFSF10, GPR183, SLC9C1, MAJIN, FBXO39, SAA4, SCGB3A2, PCARE, PRAME, NT5C1B, PVALB, CAPN12, TTPA, OR52H1, LAIR2, HOXA6, JCHAIN, FABP6, PAGE2B, CLEC10A, MUC5AC, CIB3, MAS1, TMEM61, ZFP57, OR14I1, LINGO4, ASF1B, PABPC4L, RAET1G, PLEKHG7, PTTG2, SELP, HASPIN, FIGLA, C2CD4A, OR10K2, ADGB, MYF6, TAS2R41, CNPY1, CYSLTR2, PKHD1, KRT4, EPHX3, FGL2, ARSF, EIF3CL, FBP1, CFAP97D2, S1PR1, RAMP3, MZB1, FKBP6, NLRP8, FABP2, OR56A5, OGN, DHRS9, HOXA1, PLSCR2, IGFLR1, PAX3, INKA2, CD34, CRX, KERA, UCN2, CYP26A1, P2RX1, OR56B4, DPPA4, CYP2A13, OR13C5, CLPS, CMKLR1, XCR1, CDH16, SLC2A5, LRRC14B, TLR3, TMT1B, ANO9, CIMIP1, GPR132, OR13H1, CCDC33, LIPC, PSG9, DLX4, ZNF683, IYD, SNTN, GSTM1, H3C3, NXF2, CX3CR1, PLA2G3, FEZF1, HS3ST3A1, H3C13, HGF, ACY3, CLEC18A, SPINK8, USP18, ATOH1, CHI3L2, ISL2, MS4A15, KIAA1210, MICA, DTHD1, SERPINB2, TMPRSS12, ADGRG7, TRIM61, PTH2R, TBC1D3C, PTF1A, OR14J1, GDA, IL2RG, HUS1B, CYP8B1, HIGD2B, TMEM239, GLYATL3, MOGAT3, AQP10, PLAC1, CXCL2, RXFP1, MBD3L1, ASPG, FRMD1, OR2D3, GTF2A1L, HTRA4, OR2T33, SACK1A, SPTA1, ODAM, TAFA3, ZP4, RPS4Y2, GASK1A, TCP11X2, RNF222, MUC7, CYP2C9, PSAPL1, SLFN13, KCNK17, SLC2A10, CEACAM8, LCN15, CAPN11, HPN, CA6, RHOXF2, GPR21, RNASE3, NKX1-1, RIPK3, OR7D2, RBMXL2, CDC50B, CSNK2A2IP, SPDYC, HOXC4, FEV, PPP1R27, CD28, GGT5, HIGD1B, LHFPL7, WDR38, SPMIP9, CST1, ZBP1, CPA1, GOLGA8M, SIRPB2, LST1, EPS8L3, CCL4L2, FOXD4L6, HTN1, TFEC, GPR15, AIRE, RAD21L1, SOD3, SAPCD1, PLBD1, IL36R, ANPEP, GNG14, PYY, ERVV-1, LARGE2, OR10D3, TM4SF19, SMLR1, SLC22A9, LDHC, IL18RAP, LCN6, ERVFRD-1, SLC26A7, PIK3CG, PON1, VGLL1, GP2, TMPRSS11E, SCGB1C1, IL12A, LAMC3, TRIM55, IL34, GYPE, CLRN2, DCDC2C, OR7A10, TERB1, NINJ2, GBP7, POU5F1, GRXCR1, C20orf173, FCRL2, IGLL1, LALBA, GDF10, ADH1C, S100A3, RNF223, OR10V1
